Paper: PMC7480002 (part 2 of 2)
Source: Rummagene, which extracts columns of genes from supplementary tables. Genes are given as human symbols even where the study used another organism, and not in the table's order.

Column: 10577_2020_9639_MOESM14_ESM.xlsx-8405_HSGRNs-Associated_Gene_Name
Caption: targets with neuro-regulatory hsSNCs (Table 3; Fig. 3; Supplemental Figure S9; Supplemental Table Set **S3**)  Supplemental Table Set S3. (XLSX 846 kb)
Genes (2436): A1BG A2ML1 A3GALT2 AAGAB AAMDC AARS2 AASS ABAT ABCA5 ABCA8 ABCB1 ABCC4 ABCC5 ABHD12 ABHD17B ABHD2 ABI1 ABL1 ABL2 ABLIM3 ABTB3 ACACB ACADVL ACAT2 ACER3 ACKR3 ACOT13 ACOT7 ACSBG1 ACSL3 ACSL4 ACSL6 ACSS3 ACTL7B ACTN1 ACTR2 ACVR2B ACYP2 ADA2 ADAM23 ADAM9 ADAMTS1 ADAMTS16 ADAMTS17 ADAMTS9 ADAR ADARB1 ADARB2 ADAT2 ADCK1 ADCY1 ADCYAP1 ADD2 ADD3 ADHFE1 ADK ADNP ADNP2 ADRA1A ADRA1B ADRB2 ADSS1 AFAP1 AFAP1L2 AFF3 AFG2A AGA AGBL4 AGO1 AGPAT3 AGPAT4 AHCYL2 AHI1 AHNAK AHR AIM2 AK4 AK5 AK7 AKAP12 AKAP19 AKAP5 AKAP6 AKAP7 ALDH1A1 ALDH1A2 ALDH1L1 ALDH2 ALDH4A1 ALDH7A1 ALG9 ALKBH2 ALOX5AP ALPK1 ALPP AMER3 AMIGO2 AMOT AMOTL2 AMPD3 AMPH AMZ2 ANGPT1 ANGPTL2 ANKH ANKLE2 ANKRD11 ANKRD13A ANKRD44 ANKRD6 ANO10 ANO5 ANP32E ANXA1 ANXA2 ANXA3 ANXA4 ANXA5 AOAH AOPEP AP1M1 AP1S2 AP2B1 AP2S1 AP3B1 AP3M1 AP3M2 APBA3 APBB1IP APBB2 APC2 APCDD1 APLP2 APOBEC4 APOE APP AQP4 ARAP3 ARB2A ARFGAP1 ARFGAP2 ARFGEF1 ARFGEF2 ARHGAP10 ARHGAP12 ARHGAP15 ARHGAP24 ARHGAP26 ARHGAP29 ARHGAP36 ARHGAP42 ARHGAP6 ARHGEF11 ARHGEF28 ARHGEF4 ARHGEF6 ARHGEF7 ARID2 ARID3B ARID5B ARL14EP ARL15 ARL4D ARLN ARMH4 ARPC1B ARPP21 ARRDC3 ARSB ARV1 ARX ASAH1 ASCC3 ASCL1 ASPA ASS1 ASTE1 ASXL1 ATAD5 ATE1 ATF1 ATG7 ATL3 ATMIN ATP11A ATP13A3 ATP13A4 ATP1A2 ATP1B2 ATP2B4 ATP2C2 ATP5MC1 ATP5MC3 ATP5PD ATP5PF ATP6AP2 ATP6V0A2 ATP6V1A ATP6V1C1 ATP7A ATP8B1 ATP9A ATXN2 AUTS2 AVPR1A AXIN2 B3GALNT1 B3GALT2 B4GALNT3 B4GALT5 B4GALT6 B9D1 BAALC BACH2 BAG3 BAHD1 BAIAP2 BAMBI BANK1 BAZ1B BBS2 BBS4 BBX BCAP31 BCAS1 BCL11A BCL7A BCL9 BCL9L BCOR BDH1 BDKRB2 BDNF BEGAIN BFSP1 BFSP2 BHLHE22 BHLHE23 BHLHE41 BICD1 BICRA BID BLMH BLTP3A BMAL1 BMP2K BMP3 BMP4 BMP5 BMP7 BMPER BMPR1B BOC BOLA3 BPGM BPTF BRD1 BRF2 BRMS1 BRMS1L BRSK2 BRWD3 BSCL2 BSN BTAF1 BTBD6 BTG2 BUD13 C1QL2 C1QTNF3 C2orf69 C3orf80 C6orf58 C8orf48 CA10 CA11 CA8 CACHD1 CACNA1D CACNB2 CADM1 CADM2 CADPS CADPS2 CALB1 CALCRL CALD1 CALM2 CALU CAMK2A CAMK2D CAMKV CAMSAP1 CAPG CAPN2 CAPRIN1 CAPS2 CAPZB CARHSP1 CARTPT CASK CAVIN4 CBFB CBLN4 CBR1 CBX3 CBX6 CCAR1 CCBE1 CCDC14 CCDC167 CCDC6 CCL2 CCL25 CCL27 CCND2 CCNE1 CCNH CCNJ CCT6B CD109 CD160 CD180 CD1D CD226 CD300LG CD34 CD40 CD44 CD53 CD55 CD58 CD59 CD63 CD82 CD83 CD9 CD99L2 CDC14A CDC14B CDC23 CDC25B CDC42EP1 CDC42EP3 CDC42EP4 CDC5L CDCA4 CDH1 CDH13 CDH17 CDH18 CDH20 CDH4 CDH5 CDH6 CDH8 CDH9 CDHR3 CDK12 CDK13 CDK14 CDK17 CDK5R1 CDKN1A CDKN1B CDS1 CDYL CDYL2 CEBPG CELF3 CELF4 CELSR1 CELSR3 CEP120 CEP135 CEP76 CERKL CERS6 CGNL1 CHAF1A CHD1 CHD3 CHDH CHID1 CHKA CHN1 CHN2 CHPF2 CHRM2 CHRM5 CHRNA2 CHST10 CHST11 CHST15 CHST3 CIDEA CIT CIZ1 CLASP1 CLCN3 CLDN10 CLDN11 CLDN5 CLIC5 CLIP2 CLMN CLMP CLPB CLRN1 CLSTN1 CLSTN2 CLU CLVS1 CLVS2 CLYBL CMTM4 CNGB1 CNIH3 CNN3 CNNM1 CNNM3 CNOT2 CNOT8 CNPPD1 CNR1 CNTN1 CNTN5 CNTN6 CNTNAP3 CNTNAP4 CNTROB COA1 COA4 COBLL1 COG4 COL11A1 COL15A1 COL19A1 COL1A2 COL21A1 COL24A1 COL4A5 COLEC12 COMMD2 COMT COP1 COPRS COPS8 COQ10B CORO7-PAM16 COTL1 COX6A1 COX7A2L COXFA4 CP CPD CPE CPEB1 CPEB3 CPED1 CPN2 CPQ CPXM2 CRB1 CRBN CREBBP CREBL2 CRHBP CRMP1 CRTAC1 CRY2 CRYAB CRYL1 CRYZ CSAD CSF1 CSF1R CSK CSMD2 CSNK1E CSRP2 CTBP2 CTDSP2 CTIF CTNNA2 CTNNA3 CTNNB1 CTR9 CTSB CTSC CTSH CTSL CTSS CTTNBP2 CTTNBP2NL CUL1 CUL9 CUX2 CUZD1 CXCL14 CXXC4 CXXC5 CYB561 CYBRD1 CYLC2 CYLD CYP1B1 CYP24A1 CYP26A1 CYP26B1 CYP27A1 CYP2R1 CYP46A1 CYP7B1 CYRIA CYSLTR1 CYSTM1 DAAM1 DAAM2 DAB1 DACT1 DBN1 DBP DBR1 DCAF5 DCHS1 DCLK2 DCTD DCX DDAH1 DDHD2 DDIT4 DDIT4L DDN DDX49 DENND1A DENND2B DENND3 DEPDC1B DEPDC4 DGCR8 DGKB DGKG DGLUCY DHRS12 DHRS3 DHRS7B DHX34 DHX37 DIDO1 DIP2A DIP2C DIPK1A DIRAS2 DIRAS3 DIS3L2 DISP1 DKK2 DKK3 DLAT DLC1 DLL4 DLX2 DMD DNAAF11 DNAH5 DNAH6 DNAH9 DNAJB5 DNAJB8 DNAJC10 DNAJC3 DNAJC9 DNMT3A DNPEP DNPH1 DOCK1 DOCK10 DOCK11 DOCK3 DOK5 DOP1B DOT1L DPP4 DPP6 DPP7 DPYSL2 DPYSL3 DRC11 DRD5 DRG2 DSCAML1 DSN1 DTNA DTNBP1 DUOX1 DUSP16 DUSP4 DUSP5 DUSP7 DYNC2H1 DYRK2 EBF4 ECE1 ECE2 ECHDC2 ECHDC3 ECI2 ECT2 EDC3 EDIL3 EDNRA EDNRB EEA1 EEFSEC EFEMP1 EFHC2 EFHD1 EFHD2 EFNA5 EFNB1 EFNB2 EGR1 EHD4 EIF1B EIF2A EIF3E EIF3M EIF4E3 EIF4G1 EIF4G3 ELAPOR2 ELMOD1 ELMOD3 ELN ELOVL2 ELP4 EMC2 EMC6 EMC7 EMCN EML6 EMP1 EMP3 ENC1 ENHO ENOSF1 ENOX2 ENPP2 ENTPD4 ENTREP1 ENTREP2 EOMES EP300 EPAS1 EPB41L1 EPB41L2 EPB41L3 EPB41L4A EPB41L4B EPC1 EPG5 EPHA3 EPHX2 EPN2 EPS15L1 EPS8 ERCC3 ERG ERI3 ERN2 ETNPPL ETS1 ETS2 EVA1C EXOC4 EXOSC10 EXOSC2 EXTL2 EXTL3 EYA2 EYA4 F13A1 F3 FABP6 FABP7 FADS1 FAH FAIM2 FAM107A FAM110B FAM114A1 FAM169A FAM20A FAM241A FAM241B FANCA FANK1 FARP1 FAT4 FBL FBLN1 FBLN5 FBN1 FBXL12 FBXL14 FBXL3 FBXL7 FBXO11 FBXO7 FBXO9 FBXW8 FCGR2A FCHO2 FECH FERMT1 FEZF2 FGF1 FGF12 FGF18 FGF7 FGFBP3 FGFR1 FGFR3 FGGY FGL2 FHIT FHL1 FHOD3 FIBP FIMP1 FKBP7 FLI1 FLNA FLRT2 FLRT3 FLT1 FLT3 FMN2 FMNL2 FMNL3 FN1 FNBP4 FNDC3A FNIP2 FOS FOSL2 FOXG1 FOXJ2 FOXK2 FOXN2 FOXN4 FOXO6 FRAS1 FREM1 FRG1 FRMD3 FRMD4A FRMPD4 FRY FRZB FSD1L FSTL4 FUBP3 FUNDC1 FURIN FUT4 FYB1 FYN FZD4 FZD6 GAB1 GABARAPL1 GABRA1 GABRB2 GABRG2 GAD2 GADD45A GAL GALC GALNT14 GALNT17 GALNT18 GALNT8 GALNT9 GAPDH GAPVD1 GAS2 GASK1B GATAD2B GATD3 GATM GCH1 GCLC GCM1 GDAP1 GEMIN4 GFRA1 GFRA2 GFRAL GHITM GHR GIT2 GJA1 GJB2 GJB6 GJC1 GLB1 GLDC GLIPR1L2 GLIPR2 GLRA2 GLRA3 GLUD2 GLUL GMNN GMPR GMPS GNA12 GNB1L GNB4 GNPNAT1 GOLIM4 GOLM1 GOLPH3 GOT1 GPATCH2 GPC5 GPCPD1 GPM6A GPM6B GPNMB GPR12 GPR139 GPR155 GPR156 GPR158 GPR17 GPR176 GPR21 GPR22 GPR34 GPR45 GPR52 GPR61 GPR68 GRAMD2B GRAP2 GRB14 GREB1 GREB1L GREM2 GRHL1 GRIA2 GRIK1 GRIK3 GRIP1 GRK5 GRM5 GRM8 GRN GSDMC GSE1 GSG1L GSTK1 GTF2A1 GTF2IRD1 GTF3C5 GUCY1B1 GUK1 GXYLT2 GYG2 GYPC H1-10 HABP4 HAPLN1 HAS3 HCK HCN4 HCRTR2 HDAC10 HDAC2 HDAC4 HDDC2 HDDC3 HDIP1 HDX HECA HELB HEPACAM HERC6 HES6 HEXIM1 HEY1 HEY2 HHAT HHIP HIBADH HIBCH HINFP HIP1R HIPK2 HIVEP2 HIVEP3 HLA-C HLCS HM13 HMGB1 HMGN4 HMOX2 HNRNPA0 HNRNPM HNRNPUL1 HOOK1 HPCAL1 HPDL HPGD HPS3 HPSE HRH1 HRH2 HRH4 HS3ST1 HS3ST4 HS6ST3 HSD11B1L HSD17B4 HSF2 HSP90AA1 HSPA9 HSPB1 HSPB8 HTR1E HTR2C HTR4 HTR5A HTRA1 HUS1B HYAL1 ICA1 ICA1L ICMT ID1 ID2 ID3 IDS IFFO2 IFI27 IFI44 IFI6 IFIT2 IFIT3 IFNGR1 IGF1R IGFBP2 IGFBP5 IGSF1 IGSF10 IGSF11 IGSF21 IGSF3 IKZF2 IL10 IL13RA1 IL17B IL17D IL17RD IL1RAPL1 IL27RA IL33 IL6R ILDR2 ILF3 ILKAP IMMP2L ING4 INHBA INHBE INKA1 INPP4B INPP5A INPP5D INSM1 INTS4 IQSEC1 IQUB IREB2 IRF2 IRF2BPL IRF6 IRS1 ISX ITFG1 ITGA6 ITGAV ITGB2 ITIH5 ITM2B ITM2C ITPR2 ITPRID2 IVNS1ABP JCAD JKAMP JMY JPH1 JPH3 JUN KANK1 KANK2 KANSL1 KANSL1L KAT2B KAT6B KATNIP KAZN KCNA1 KCNA3 KCNA6 KCNAB1 KCND3 KCNH1 KCNIP1 KCNIP2 KCNIP4 KCNJ10 KCNJ16 KCNK1 KCNK10 KCNMA1 KCNMB1 KCNMB2 KCNMB4 KCNN3 KCNT1 KCNU1 KCNV2 KCTD1 KCTD12 KCTD15 KCTD16 KDM1A KDM4A KDM4B KDM4C KDM6B KHDC1 KHDRBS1 KHDRBS3 KHNYN KIAA0319L KIAA1549 KIAA1549L KIDINS220 KIF17 KIF1A KIF20B KIF21B KIF3A KIF3C KIFC3 KITLG KLC2 KLF11 KLF12 KLF3 KLF6 KLF7 KLHL1 KLHL14 KLHL25 KLHL4 KLHL5 KLHL8 KLK10 KPNA3 KRABD2 KSR2 LACTB2 LAMA2 LAMA4 LAMB2 LAMP5 LANCL3 LAP3 LAPTM4B LAPTM5 LBP LCMT1 LCORL LDB2 LENG8 LEO1 LETM1 LGALS9 LGALSL LGMN LHFPL3 LHPP LHX2 LIF LIFR LIG4 LIMA1 LIMD2 LIMK2 LIPG LITAF LMCD1 LMNB1 LMO2 LMO4 LMO7 LMTK3 LPAR2 LRATD2 LRBA LRCH3 LRFN2 LRFN4 LRGUK LRIG1 LRIG2 LRMDA LRP10 LRP12 LRP2 LRP6 LRP8 LRPAP1 LRRC47 LRRTM2 LRRTM3 LRTM2 LSAMP LSG1 LTBP1 LUM LY86 LYL1 LYPD6B LYPLAL1 LZTS1 MACC1 MAEA MAF MAFB MAGED1 MAGI1 MAGI2 MAN1A1 MAN2A2 MAOA MAOB MAP2K1 MAP2K3 MAP2K6 MAP4K2 MAP7D2 MAPK1 MAPK10 MAPK8IP1 MAPK9 MAPKAP1 MAPKAPK2 MAPKAPK3 MAPRE3 MAS1 MAST2 MAT2A MAU2 MBD2 MBD3 MBNL1 MBP MC4R MCCC2 MCF2L MCF2L2 MCFD2 MCHR1 MCM6 MCMBP MCPH1 MDFIC MDGA1 MDGA2 MDH1 MDH1B MEAK7 MECOM MED12L MED13L MED21 MED27 MED30 MEF2A MEF2C MEF2D MEOX2 MERTK MEST METTL15 MEX3B MFAP3 MFAP3L MFSD1 MFSD11 MFSD2A MGAT5B MGMT MGST2 MGST3 MID1IP1 MINDY3 MIOS MKNK1 MKRN2 MLF1 MLLT3 MLXIP MMEL1 MMRN1 MMS22L MN1 MNT MOCS3 MOV10 MPI MPP2 MPP7 MPPED1 MRFAP1 MRGBP MRPS11 MRPS18A MRTFB MSH6 MSI2 MSL1 MSRB3 MST1R MSX2 MT2A MT3 MTA1 MTA2 MTCH1 MTCL2 MTDH MTHFD2L MTM1 MTR MTRFR MTUS1 MUC2 MUC6 MUS81 MX1 MXD1 MYADM MYBL1 MYCN MYLK MYO1D MYO1E MYO5B MYO5C MYO6 MYOF MYOM1 MYORG MYOT MYPN MYT1L N4BP1 NAA11 NAA15 NAA20 NAA38 NAALAD2 NACC2 NADK2 NALCN NALF1 NANOS3 NAP1L5 NAPG NAV2 NBEAL2 NBN NCAM2 NCK2 NCOA5 NCOA7 NDNF NDRG4 NDUFA9 NDUFAF2 NDUFB9 NDUFS2 NECAB2 NEGR1 NEIL1 NEK1 NEK10 NEK7 NELL1 NELL2 NEO1 NETO1 NEUROD2 NEUROD4 NEUROD6 NEUROG1 NEUROG2 NEXMIF NFATC2 NFE2L2 NFIB NFIL3 NFIX NFRKB NINL NIPAL2 NIPBL NIPSNAP2 NIT2 NKAIN1 NKAIN4 NLGN3 NLGN4X NLK NLRP12 NMT2 NOA1 NOL3 NOLC1 NOM1 NOMO2 NOMO3 NOP53 NOS1 NOSTRIN NOVA1 NPHP1 NPIPB15 NPL NPR3 NPTX2 NQO1 NQO2 NR1D1 NR2C1 NR2C2AP NR3C1 NR3C2 NR4A2 NR4A3 NR6A1 NRG1 NRG3 NRIP2 NRN1 NRP2 NRSN1 NRXN3 NSD2 NSF NSMAF NSRP1 NT5E NTPCR NTRK2 NTSR1 NUAK2 NUB1 NUDCD1 NUDT10 NUDT11 NUDT12 NUDT2 NUDT9 NUMA1 NUP160 NUP214 NXF1 NXT2 NYNRIN OAT OAZ2 OBI1 OCRL OCSTAMP ODC1 OGFOD1 OGFRL1 OLA1 OLFM1 OLFM3 OLIG2 OMG OPCML OPRM1 ORAI2 ORC3 OSBPL6 OSGEPL1 OSGIN2 OSMR OSTN OTUD7A OTX1 OVOL3 OXER1 OXNAD1 OXR1 PAAF1 PABPC1 PABPC3 PABPN1 PACC1 PACSIN1 PAFAH2 PAK1 PAK3 PALLD PALMD PAM PAMR1 PAN3 PANX1 PAPLN PAPPA2 PAQR8 PAQR9 PARD3 PARD3B PARD6G PARK7 PARM1 PARN PARVA PBX3 PBX4 PCBD1 PCBP1 PCBP3 PCCB PCDH1 PCGF5 PCSK1 PCSK9 PCTP PDCD6IP PDCL3 PDE1B PDE3A PDE4B PDE5A PDE7A PDE7B PDE8B PDE9A PDGFB PDGFC PDGFRL PDIK1L PDK1 PDK3 PDLIM3 PDLIM5 PDPN PDS5A PDXK PDZD8 PDZRN3 PEA15 PEG3 PELI2 PEPD PER3 PFKFB2 PFKP PGAM1 PHACTR1 PHACTR3 PHC1 PHC2 PHETA1 PHF12 PHF21B PHGDH PHIP PHLPP1 PHRF1 PHYH PHYHIPL PICK1 PIGF PIGK PIGZ PIK3CB PIK3R3 PILRB PIN1 PIP5K1B PJA1 PKDCC PKIB PKNOX1 PKNOX2 PLA2G4A PLA2G4C PLAGL1 PLAT PLAUR PLB1 PLCB2 PLCB4 PLCD1 PLCD3 PLCH1 PLCL2 PLCXD3 PLD1 PLEC PLEK PLEKHA3 PLEKHA8 PLEKHB1 PLEKHG1 PLEKHG3 PLEKHG4B PLEKHG7 PLEKHO1 PLIN3 PLOD1 PLOD2 PLP1 PLSCR1 PLSCR4 PLXDC2 PLXNA2 PMEPA1 PMM2 PMP2 PMP22 PNPLA3 PNPO POF1B POFUT3 POGK POGZ POLG POLI POLR1A POLR2D POLR3A POLR3E POU3F1 POU3F2 POU3F3 PPARA PPARGC1A PPL PPM1H PPM1L PPP1R14C PPP1R15B PPP1R17 PPP1R26 PPP1R3C PPP2R2C PPP2R3A PPP2R5A PPP2R5E PPP3CA PPT1 PRCP PRDM10 PRDM14 PRDM5 PRDM8 PRDX6 PREPL PRIMA1 PRKAG2 PRKAR2B PRKCA PRKCE PRKCQ PRKD3 PRKG1 PRKN PRKX PRMT2 PRMT6 PRMT8 PRND PRNP PROKR2 PROM1 PRPF4 PRPF6 PRPS1 PRR5L PRRC1 PRRG1 PRSS1 PRSS23 PRUNE2 PSAP PSAT1 PSMD12 PSMD5 PSMG1 PTBP2 PTCH2 PTCHD1 PTDSS1 PTGER3 PTGER4 PTGFRN PTGIS PTGR1 PTH2R PTHLH PTK2B PTMA PTN PTPMT1 PTPN1 PTPN14 PTPN23 PTPN3 PTPRA PTPRB PTPRE PTPRF PTPRG PTPRJ PTPRK PTPRM PTPRR PTPRT PTPRZ1 PTX3 PVRIG PWP1 PXDN PYCR2 PYGB PYGL QKI QPCT QSOX1 RAB18 RAB27B RAB30 RAB31 RAB34 RAB3C RAB3IP RAB6A RAB6B RAD51C RAF1 RAI2 RALGDS RANBP17 RAP2A RAP2B RAPGEF2 RAPGEF4 RASA1 RASGEF1A RASGEF1B RASGRF1 RASGRP3 RASL11A RASL11B RASSF8 RAVER2 RB1CC1 RBBP7 RBBP8 RBFA RBFOX3 RBKS RBM12B RBM19 RBM20 RBM23 RBM26 RBM33 RBM44 RBM5 RBMS1 RBMS3 RCAN1 RCAN2 RCN2 RCVRN RDH5 REEP5 RELA RELN RERG RESP18 RETSAT REV1 RFK RFTN1 RFX2 RFX4 RGS10 RGS14 RGS3 RGS4 RGS5 RGS8 RHBDD2 RHCG RHOC RHOQ RIF1 RIMS1 RIMS2 RIMS3 RIMS4 RIN2 RIOX2 RIPK1 RIPK2 RMC1 RMDN1 RNASET2 RND1 RND3 RNF112 RNF113A RNF113B RNF128 RNF135 RNF138 RNF144A RNF182 RNF19B RNF2 RNF220 RNF24 RNF8 ROBO2 RORA RPA1 RPA3 RPAP3 RPGRIP1L RPL10L RPL18A RPL26 RPL32 RPL5 RPRM RPS24 RPS3 RPS3A RPTOR RRAGC RRAGD RREB1 RRP15 RS1 RSAD1 RSBN1L RSL24D1 RSPO3 RSPRY1 RSRC1 RTN1 RTN4RL1 RUNX1T1 RUSC1 RWDD1 RWDD2B S100A11 S1PR1 SAMD4A SAMD9 SAMM50 SAMSN1 SAP18 SAP30 SAR1B SAT1 SAT2 SATB2 SAV1 SBF2 SCAF11 SCAPER SCD5 SCFD2 SCG2 SCGB2B2 SCGN SCHIP1 SCIN SCML2 SCN1A SCN2B SCN3A SCN4B SCN7A SCN8A SCOC SCRG1 SCRN1 SCRT2 SCUBE1 SDC2 SDCCAG8 SDHC SDHD SDK2 SDSL SEC14L3 SEC23B SEL1L3 SEMA3A SEMA3C SEMA3D SEMA3E SEMA3F SEMA4C SEMA4G SEMA6A SEMA6D SEMA7A SENP2 SERPINB1 SERTAD2 SESN3 SESTD1 SETBP1 SETD1A SETD1B SETD2 SETD3 SEZ6 SF1 SFPQ SFRP2 SFSWAP SFXN5 SGCD SGCE SGCG SGPP2 SGSM3 SH2B2 SH2D4A SH3BGRL SH3BP2 SH3BP4 SH3D19 SH3GL1 SH3KBP1 SHB SHF SHISA2 SHOC2 SHROOM3 SIAH2 SIK1 SIK3 SIPA1L1 SIPA1L2 SIRPA SKAP2 SKIC3 SKIDA1 SLA SLAIN2 SLBP SLC13A1 SLC15A1 SLC15A3 SLC16A6 SLC1A2 SLC1A3 SLC20A2 SLC22A15 SLC22A17 SLC22A23 SLC22A3 SLC24A4 SLC24A5 SLC25A18 SLC25A48 SLC26A7 SLC27A3 SLC27A6 SLC29A1 SLC2A1 SLC2A12 SLC2A4RG SLC30A3 SLC34A1 SLC35F3 SLC35G1 SLC35H1 SLC38A1 SLC38A11 SLC38A2 SLC39A12 SLC39A8 SLC3A2 SLC41A1 SLC44A3 SLC44A5 SLC46A3 SLC48A1 SLC4A3 SLC66A2 SLC6A1 SLC6A13 SLC6A6 SLC6A7 SLC6A9 SLC7A1 SLC7A11 SLC7A14 SLC7A2 SLC7A7 SLC7A8 SLC9A1 SLC9A2 SLC9A6 SLC9A9 SLCO1C1 SLCO4C1 SLCO5A1 SLFN5 SLFNL1 SLIT3 SLITRK1 SLITRK4 SLITRK5 SLN SMAD3 SMAD4 SMC2 SMC3 SMOC2 SMOX SMPDL3A SMTN SMYD3 SNAI2 SNAP25 SNCA SNRNP40 SNRPB2 SNTA1 SNTB1 SNTG1 SNTG2 SNX10 SNX2 SNX24 SNX5 SNX7 SNX9 SOBP SOCS4 SOCS5 SOCS6 SOD2 SORCS2 SORT1 SOS1 SOS2 SOX11 SOX4 SOX6 SP4 SP8 SPARC SPARCL1 SPATA16 SPATA6 SPATS2 SPEN SPIRE1 SPOCK2 SPOCK3 SPP1 SPRED2 SPTB SPTLC2 SPTLC3 SQLE SQOR SRC SRGAP1 SRGN SRPK1 SRR SRRM4 SRSF10 SRSF11 SRSF3 SS18 SSBP2 SSBP3 SSMEM1 SSPN ST3GAL5 ST8SIA3 ST8SIA5 STAC3 STAG1 STAMBP STARD9 STAT1 STAT3 STAT4 STC1 STC2 STIM1 STK3 STK31 STK32A STK32B STK33 STK39 STMN1 STMN2 STOM STON2 STOX1 STT3B STX6 STXBP3 STYK1 SUCLA2 SUCLG1 SUGP1 SULF1 SULT1C4 SUSD4 SVIP SWAP70 SYBU SYK SYN1 SYNE2 SYNPO2 SYNPR SYP SYS1 SYT17 SYT4 SYT7 SYT9 TAB1 TAC1 TACC1 TADA2B TAF1L TAF3 TAF4 TAFA4 TAL1 TAL2 TANC1 TANC2 TAX1BP1 TAX1BP3 TBC1D10B TBC1D14 TBC1D17 TBC1D30 TBC1D5 TBCEL TCEANC TCF4 TCF7L2 TCFL5 TCIM TCN2 TCOF1 TCTN1 TCTN2 TEAD1 TECPR1 TEK TEKT2 TENM4 TENT4A TENT4B TERF1 TESC TET2 TET3 TEX10 TFAP2C TFEC TFG TGFB1 TGFBR2 TGFBR3 THBS1 THBS4 THOC2 THSD1 THSD4 THSD7B THY1 TIAL1 TIAM2 TIFA TIGD2 TIGD3 TIMP3 TIPIN TJP1 TKTL2 TLE1 TLE3 TLK1 TLL1 TLN2 TLR1 TLR10 TLR3 TLR4 TLR6 TM4SF1 TM7SF3 TMBIM1 TMBIM6 TMC2 TMC3 TMED5 TMEM100 TMEM106B TMEM108 TMEM128 TMEM130 TMEM131 TMEM131L TMEM132A TMEM132C TMEM132D TMEM144 TMEM147 TMEM176A TMEM184B TMEM200C TMEM204 TMEM215 TMEM220 TMEM237 TMEM39A TMEM47 TMEM51 TMEM67 TMEM74 TMEM88 TMPRSS7 TMTC2 TMTC3 TMTC4 TNFRSF1B TNKS2 TNRC6C TNS1 TNS3 TOLLIP TOM1L1 TOM1L2 TOMM20 TOP1 TOX TOX2 TOX3 TP53I11 TP53INP1 TPCN1 TPD52 TPD52L1 TPP1 TPRG1L TRAF1 TRAF4 TRAF7 TRAPPC2 TRAPPC8 TRDMT1 TRIB1 TRIM33 TRIM36 TRIM66 TRIM67 TRIM9 TRIO TRIOBP TRIP10 TRIP4 TRPM3 TRPS1 TRRAP TSC1 TSC22D3 TSGA10 TSHZ3 TSKU TSNARE1 TSPAN14 TSPAN18 TSPAN33 TSPAN5 TSPAN7 TSPO TST TSTD2 TTC28 TTC8 TTI1 TTLL12 TTLL4 TTN TTYH1 TUBE1 TUBG2 TWSG1 TXK TXNDC11 TYMS TYW5 U2AF1 UACA UBAP1 UBE2E2 UBE2R2 UBE3A UBR2 UBTF UCK2 UCP3 UGGT1 UGT8 UHRF2 UNC13B UNC80 UNG UNKL UPK2 UPP1 UQCC4 UQCR10 URB2 URI1 UROD USP1 USP10 USP13 USP18 USP3 USP36 USP53 USP8 UST UTP20 UTRN UVSSA VANGL2 VAPB VASH1 VASH2 VAV2 VAV3 VCAM1 VCL VDAC1 VEGFA VEZF1 VGLL4 VIPR2 VPS13A VPS37B VSNL1 VSTM2A VSTM2B VSTM2L VTA1 VWA3A VWA5A VWDE WARS1 WARS2 WASF3 WASHC4 WDFY1 WDPCP WDR1 WDR4 WDR44 WDR49 WFDC1 WFS1 WIF1 WIPF1 WLS WNK1 WNT11 WNT5B WRAP53 WRN WSCD2 WTAP WWC1 WWOX WWTR1 XDH XPNPEP1 XPR1 XRCC4 XRCC5 XRN2 XYLT1 YEATS2 YES1 YIPF6 YJU2B YPEL1 YTHDC2 YWHAB YY1 ZBTB10 ZBTB11 ZBTB17 ZBTB18 ZBTB2 ZBTB20 ZBTB4 ZBTB46 ZBTB49 ZBTB7C ZC2HC1A ZC3H10 ZC3H4 ZCCHC14 ZCCHC24 ZCWPW2 ZDBF2 ZDHHC14 ZDHHC2 ZDHHC7 ZEB1 ZEB2 ZFP36L2 ZFYVE26 ZIC5 ZKSCAN1 ZKSCAN2 ZMAT3 ZMAT4 ZMIZ1 ZMYND8 ZNF100 ZNF132 ZNF154 ZNF165 ZNF248 ZNF264 ZNF276 ZNF3 ZNF30 ZNF302 ZNF32 ZNF337 ZNF34 ZNF354C ZNF385B ZNF397 ZNF407 ZNF408 ZNF417 ZNF420 ZNF423 ZNF430 ZNF446 ZNF462 ZNF507 ZNF514 ZNF518B ZNF526 ZNF557 ZNF558 ZNF598 ZNF606 ZNF609 ZNF646 ZNF664 ZNF697 ZNF71 ZNF74 ZNF740 ZNF763 ZNF777 ZNF783 ZNF786 ZNF790 ZNF821 ZNF85 ZNF862 ZNRF1 ZNRF2 ZNRF3 ZNRF4 ZPLD1 ZRANB1 ZSCAN16 ZSCAN2 ZSCAN21 ZSCAN23 ZSWIM4 ZSWIM5 ZSWIM6 ZSWIM8 ZXDC ZZEF1
